Paper: PMC7817846
Source: Rummagene, which extracts columns of genes from supplementary tables. Genes are given as human symbols even where the study used another organism, and not in the table's order.

Column: fnmol-13-604158.nxml--ID
Caption: epileptic patients. A summary of the main neuroproteomics findings in epilepsy is presented in **Table 1**  The main proteins associated with epilepsy and their contributions to the phenotypeNADHnNOSCRMP-2ACOTApoAIDDAH1GSABATUNGSIR2CRYABNEF3/Sept8/α-1-tubulin/β-tubulin.DPYSL2β5-tubulin/EZR/VCL.PFN2TMOD2PRDX3/PRDX6TCP1MPKK1Syt ISNCASPTAN1DLATPARK7GSTP1HSPA2NPYSomatostatinLIGI1GFAPGNAO1/LASP1SYN2/STMN1GOAATP5BFSCN1/CRMP1/MAP4NDRG1PRDX6PSAPTSC1ARFGEF2/DCXATG12KCNA2/KCNA2B
Genes (24): ABAT ATG12 ATP5F1B CRYAB DDAH1 DLAT DPYSL2 GFAP GSTP1 HSPA2 NDRG1 NOS1 NPY PARK7 PFN2 PRDX6 PSAP SNCA SPTAN1 TCP1 TMOD2 TRIM47 TSC1 UNG
